Source: Rummagene, which extracts columns of genes from supplementary tables. Genes are given as human symbols even where the study used another organism, and not in the table's order.

Genes (14): ACKR2 CITED2 DUSP11 IFNA14 IRF1 IRGM MAVS RNASEH2B SAMSN1 SOCS1 SPI1 STAG2 STING1 TREX1
Column: v1.xml-Table_4-Upstream_Regulator

Genes (12): ACKR2 IFNA14 IL10RA IL1RN IRF1 IRGM MAVS RNASEH2B SAMSN1 SPI1 STING1 TREX1
Column: v1.xml-Table_5-Upstream_Regulator

Paper: PMC10213143
